Gene lists read by software from the paper's tables and supplementary files (Rummagene). Names were converted to human gene symbols, whatever the organism studied; row order is not kept.

Genes (456): ABCA1, ABCA2, ABHD3, ACADL, ACTB, ACTG1, ADAM22, ADAMTS1, ADCY3, ADGRD1, ADGRF5, ADM, AEBP1, AFF1, AHNAK, AKAP7, AKR1C1, AKT3, ALDH1L1, ANGPTL4, ANO3, APBB2, APOO, APP, ARHGAP26, ARHGAP29, ARHGAP6, ARHGEF40, ARL17B, ARPC3, ARPP19, ARPP21, ASCC3, ATOH8, ATP10D, ATP1A2, ATP2B1, ATP8B1, B2M, BACE2, BAG3, BAIAP2L2, BANP, BCAT2, BCL6, BCR, BEX3, BLCAP, BOD1L1, BTG2, C11orf96, CA2, CACNA1C, CALM1, CARMIL1, CASTOR2, CC2D2A, CCDC102B, CCDC3, CCND3, CCT4, CD63, CD9, CDC14B, CDH6, CDK18, CDK19, CEBPD, CECR2, CEP126, CGGBP1, CHORDC1, CHST15, CIRBP, CLK1, CLU, COL18A1, COL19A1, COL5A2, COL5A3, COL6A2, COLEC12, COX7C, CPE, CPM, CREBRF, CSMD1, CSMD2, CTBP2, CTNNA3, CTSL, CUX1, CYB5R3, CYP1B1, CYTH3, DCN, DDAH1, DDX18, DDX21, DDX24, DDX5, DECR1, DENND2B, DHFR, DHRS3, DHRSX, DHX29, DIP2B, DIXDC1, DKK3, DNAJB1, DNAJB2, DNAJB6, DNM1L, DOCK10, DOK6, DPP10, DTNA, DYNLL1, ECE1, EDIL3, EEF1A1, EGR1, EIF1, EIF2S2, EIF4A2, ELF2, ELN, EPSTI1, ERAP1, EVC2, F3, FAM13A, FAM174B, FAM20A, FBXO42, FEZ2, FGD4, FGF1, FHL2, FILIP1L, FKBP10, FKBP4, FLOT2, FLRT2, FMNL2, FN1, FNBP4, FOSL2, FOXP1, FOXP2, FRMD3, FRMD4B, FRMD5, FRY, FSTL1, FTH1, FXR1, GABPB2, GADD45B, GALNT15, GFAP, GGT5, GLUL, GPATCH2, GPC6, GPRC5B, GPX3, GRM3, GRM8, GUCY1A2, H3-3B, HES4, HIF3A, HINT1, HLA-A, HLA-C, HNRNPDL, HSP90AA1, HSPA12A, HSPA1A, HSPA1B, HSPA4, HSPA4L, HSPB1, HSPD1, HSPE1-MOB4, HSPH1, IER2, IGF1R, IGFBP2, IGFBP7, ILK, INO80D, INSR, IRS1, IRS2, ITGA10, ITGB1, ITGB5, ITGBL1, ITM2C, KANK1, KANSL1, KANSL1L, KAZN, KIAA1671, KIAA1958, KLF15, KLHL24, KLRD1, KSR1, LAMA4, LAMB1, LAMC3, LDLRAD3, LENG8, LIMA1, LINGO1, LITAF, LMTK1, LPP, LRPAP1, LTBP1, LZTS1, MAFK, MAGI1, MAN2A1, MAP4K4, MAP7, MAVS, MBP, MDGA2, MDM4, MED12L, MGLL, MIB1, MICAL3, MKLN1, MPPED2, MRPS6, MSI2, MT-ATP6, MT-ATP8, MT-CO2, MT-CO3, MT-CYB, MT-ND1, MT-ND2, MT-ND3, MT-ND4, MT-ND4L, MT-ND5, MT2A, MT3, MTERF4, MYH11, MYL12B, MYO1B, NAA16, NAALADL2, NCAM2, NCBP3, NDRG1, NEDD9, NFIB, NFIC, NLGN1, NOVA1, NOX4, NPAS3, NTM, NTRK3, NUAK1, OSBPL1A, P2RY14, P4HA1, PAG1, PAMR1, PAPOLA, PAPSS2, PARD3, PCDH9, PCP4, PDCD7, PDE1A, PDE1C, PDE2A, PDE4B, PDE8B, PDGFRB, PDK1, PDZRN4, PELI2, PENK, PEX5L, PHF10, PIAS1, PILRB, PIP5K1B, PKNOX2, PLCG2, PLD1, PLPP1, PLXDC1, PMEPA1, PPARA, PPIB, PPP1R10, PRKAG2, PRKCA, PRKCB, PRKN, PRP4K, PRRX1, PTEN, PTGES3, PTPDC1, PTPN1, PTPRD, PTPRS, QKI, RAB11A, RAB1A, RANBP17, RANGAP1, RAPH1, RASAL2, RASGEF1B, RCSD1, REEP5, REV3L, RFTN1, RGS5, RNF220, RNH1, RPL10, RPL10A, RPL14, RPL15, RPL24, RPL29, RPL30, RPL41, RPL5, RPS27A, RPS4X, RPS6, RPS7, RSRP1, RXRA, RYK, S100A11, SAT1, SCG2, SDK1, SELENOM, SELENOS, SEMA3C, SEMA4D, SESTD1, SFMBT2, SFPQ, SGCD, SGMS1, SH2B3, SIK2, SLC12A2, SLC16A6, SLC19A1, SLC1A3, SLC20A2, SLC26A3, SLC27A6, SLC38A11, SLC39A11, SLC44A1, SLC6A1, SLC6A13, SLC7A2, SMARCA2, SMIM19, SMOC2, SNAP25, SNRK, SNTB1, SON, SORBS1, SPARC, SPARCL1, SPON1, SPRY1, SRP14, SRPX2, SRSF10, SRSF5, SRSF7, SSBP2, SSBP3, SSH2, ST18, ST6GALNAC3, STAT5B, STIP1, SUN2, SVEP1, SYT1, TAC1, TAF1D, TBL1X, TEFM, TENT4B, TESC, TESK2, TGFBR3, THBS2, THRB, TIAM2, TIMP3, TMSB10, TMSB4X, TMTC1, TMTC2, TNRC18, TNS2, TOGARAM2, TPM1, TRMT10B, TSHZ1, TSPAN18, TTN, UBE2D2, UBE2D3, UHRF2, UMAD1, USP12, USP32, VMP1, VOPP1, WSB1, WWOX, XAF1, XPO1, YAP1, ZBTB16, ZBTB20, ZBTB7C, ZEB1, ZER1, ZFHX3, ZFP36L1, ZHX2, ZIC1, ZNF208, ZNF302, ZRANB1
Column: DataSheet2.XLSX-38-KLHL23
Caption: Click here for additional data file

Genes (1962): AASDHPPT, ABAT, ABCA2, ABCA5, ABCA7, ABCA8, ABCC1, ABCC9, ABCD4, ABHD3, ABI3BP, ABR, ACACB, ACAP3, ACIN1, ACKR3, ACLY, ACOT11, ACSL1, ACSS3, ACTB, ACTG1, ACTN4, ADAM17, ADAMTS17, ADAMTS9, ADARB1, ADCY2, ADD3, ADGB, ADGRL1, ADGRL2, ADGRL3, ADGRV1, ADK, AEBP1, AEBP2, AFF3, AGAP1, AGAP3, AGBL1, AGBL3, AGBL4, AGFG2, AGL, AGO1, AGO2, AGO3, AGPAT3, AGPAT5, AGT, AGTPBP1, AHDC1, AHI1, AHNAK, AHNAK2, AK9, AKAP11, AKAP6, AKAP9, AKT2, ALCAM, ALDH1L1, ALKBH5, ALPK3, AMER2, AMOTL1, AMY2B, AMZ2, ANAPC16, ANGPT1, ANK2, ANKAR, ANKDD1B, ANKFN1, ANKK1, ANKRD11, ANKRD24, ANKRD26, ANKRD28, ANKRD29, ANKRD31, ANKRD37, ANKRD44, ANKS1B, ANLN, ANO3, ANO4, ANOS1, ANXA1, ANXA11, AP1B1, AP2A2, AP3D1, APBB2, APC, APOE, APOLD1, APOO, APP, APTX, AQP4, ARFGEF3, ARGLU1, ARHGAP1, ARHGAP17, ARHGAP18, ARHGAP23, ARHGAP26, ARHGAP32, ARHGAP39, ARHGEF1, ARHGEF10L, ARHGEF11, ARHGEF12, ARHGEF17, ARHGEF3, ARHGEF4, ARHGEF40, ARHGEF7, ARID1A, ARID3A, ARID3B, ARIH1, ARK2N, ARL13B, ARL17B, ARL4C, ARL6, ARL6IP4, ARMC3, ARMC9, ARNT2, ARPP19, ARPP21, ARSD, ARVCF, ASAP1, ASAP2, ASB14, ASCC1, ASCC3, ASH1L, ASPNAT, ASPSCR1, ASTN2, ATAD1, ATF1, ATF7IP2, ATG4B, ATL2, ATP11B, ATP1B1, ATP2B1, ATP2B2, ATP5F1A, ATP6V0A2, ATP6V1D, ATP8B1, ATP8B2, ATPAF2, ATRNL1, ATXN7L1, ATXN7L3B, AUTS2, AXDND1, AXIN1, AZIN1, B2M, B3GNT5, BACE2, BAG3, BAIAP2, BAMBI, BANP, BASP1, BAZ1B, BBOX1, BBS4, BBS7, BBX, BCAR1, BCAT2, BCL2, BCL2L1, BCL2L14, BCL2L2-PABPN1, BCL6, BCL7A, BCR, BEX3, BHLHE41, BICDL1, BICRAL, BMAL1, BMPR1B, BNIP3L, BOD1L1, BRD3, BRD4, BRF1, BRI3, BRSK1, BTBD19, BTBD2, BTBD8, BTG2, C10orf67, C10orf90, C11orf58, C11orf65, C12orf42, C12orf75, C19orf25, C1orf141, C1orf198, C1orf87, C6orf118, C7orf57, C8orf34, C9orf153, C9orf72, CABCOCO1, CADM1, CALCOCO2, CALM1, CALR, CAMK2D, CAMK2G, CAMKV, CAMSAP1, CAMSAP2, CAMTA1, CAP2, CAPN2, CAPS, CAPS2, CAPZB, CARMIL1, CARS1, CASD1, CASTOR2, CASZ1, CAT, CATSPERB, CATSPERD, CATSPERE, CATSPERG, CBR1, CBX7, CC2D1A, CC2D2A, CCDC138, CCDC14, CCDC146, CCDC148, CCDC171, CCDC175, CCDC180, CCDC181, CCDC191, CCDC24, CCDC40, CCDC57, CCDC59, CCDC62, CCDC7, CCDC78, CCDC81, CCDC82, CCDC85A, CCDC85C, CCDC91, CCHCR1, CCNC, CCND3, CCNY, CCSER1, CD2AP, CD36, CD44, CD47, CD81, CD9, CDADC1, CDC37L1, CDC42BPB, CDH12, CDH2, CDH23, CDHR3, CDIN1, CDK17, CDK18, CDK19, CDK5RAP2, CDKL1, CDR2, CDS1, CDS2, CEBPA, CEBPD, CELSR1, CEMIP, CENPC, CEP126, CEP162, CEP290, CEP44, CEP83, CERK, CERS4, CERS6, CETN2, CFAP157, CFAP20, CFAP20DC, CFAP210, CFAP221, CFAP299, CFAP43, CFAP44, CFAP46, CFAP47, CFAP54, CFAP58, CFAP69, CFAP70, CFAP74, CFAP90, CFAP91, CFAP96, CFAP97D2, CFAP99, CFLAR, CHCHD10, CHCHD2, CHD2, CHD4, CHD6, CHD9, CHDH, CHFR, CHLSN, CHMP6, CHN1, CHST11, CHST15, CHST6, CHST9, CHSY1, CHURC1-FNTB, CIMIP6, CISD1, CKB, CLASRP, CLCN7, CLEC16A, CLHC1, CLIC4, CLIC5, CLIP1, CLIP2, CLMN, CLXN, CLYBL, CMSS1, CMTM4, CNOT1, CNOT12, CNOT3, CNOT6L, CNTLN, CNTN1, CNTN2, CNTN3, CNTNAP2, CNTNAP3B, CNTNAP4, CNTRL, COL19A1, COL21A1, COL27A1, COL4A5, COL4A6, COL5A1, COL5A2, COL6A1, COL6A2, COPS5, COX20, COX4I1, COX7B, COXFA4, CP, CPE, CPEB1, CPEB2, CPEB3, CPLANE1, CPNE2, CPVL, CPXM2, CRB1, CRK, CRLF3, CRTC1, CRY2, CRYL1, CSGALNACT1, CSMD1, CSMD3, CSNK1A1, CSNK1D, CSNK1G2, CSRP2, CST3, CSTB, CTBP1, CTBP2, CTCF, CTIF, CTNNA2, CTNNA3, CTNNB1, CTNS, CTTN, CTTNBP2, CUEDC1, CUL1, CUL4A, CUX1, CWC25, CXXC5, CYFIP1, CYP20A1, CYP39A1, CYP7B1, CYTH1, DAAM1, DAB2IP, DALRD3, DAW1, DAZAP1, DCAF5, DCBLD2, DCDC1, DCUN1D4, DDAH1, DDB1, DDR1, DDR2, DDRGK1, DDX17, DDX5, DDX56, DEAF1, DENND1B, DENND5A, DENND5B, DENR, DFFA, DGKD, DGKI, DHFR, DHRSX, DHX29, DHX36, DIAPH3, DIDO1, DIP2A, DIP2B, DIP2C, DLEC1, DLG2, DLG4, DLGAP2, DMD, DMPK, DNAAF1, DNAH11, DNAH12, DNAH14, DNAH3, DNAH5, DNAH6, DNAH7, DNAI2, DNAI3, DNAI4, DNAJB1, DNAJB14, DNAJB2, DNAJB6, DNAJC10, DNAJC15, DNAJC27, DNAJC5, DNAJC6, DNAL1, DNASE1, DNHD1, DNM2, DNMT3A, DOCK10, DOCK11, DOK6, DOT1L, DPF3, DPH6, DPP10, DPP6, DPY19L2, DPYD, DPYSL2, DPYSL3, DRC7, DSCAM, DSCAML1, DSEL, DTHD1, DTNA, DTNB, DUSP1, DUSP10, DUSP22, DYNC1H1, DYNC2H1, DYNC2I1, DYNC2LI1, DYNLL1, DYNLRB2, DYNLT1, DYNLT5, DYRK3, DZANK1, DZIP3, EBF4, EBNA1BP2, ECM2, ECT2L, EDDM13, EDIL3, EEF1A1, EEF1D, EEIG1, EFCAB10, EFCAB14, EFCAB6, EFCAB7, EFEMP1, EFHB, EFHC1, EFHC2, EFR3B, EGFR, EGLN1, EHMT1, EIF1, EIF1AX, EIF2AK3, EIF4A2, EIF4G1, ELF2, ELMO1, ELMOD1, ELMOD2, ELP4, ENKUR, ENO2, ENO4, ENOSF1, ENPEP, ENSA, ENTPD4, ENTREP1, EPHX1, EPM2AIP1, EPN2, EPS15L1, EPS8L2, ERAP1, ERCC8, ERGIC1, ERI2, ERI3, ERICH3, ERRFI1, ESR1, ESRRG, ETFDH, ETNK1, EVC2, EVI5, EXD3, EXOC1, EXOC5, EXOC7, EXTL2, EYA1, FAM111A, FAM131A, FAM168A, FAM171B, FAM174A, FAM184A, FAM193A, FAM193B, FAM20C, FAM229B, FAM50A, FANK1, FAR1, FAT1, FAT3, FBH1, FBLN5, FBLN7, FBN1, FBRSL1, FBXL18, FBXL19, FBXL2, FBXL4, FBXO16, FBXO33, FBXO42, FBXW4, FGF14, FGFR1, FHL1, FILIP1L, FKBP15, FKRP, FLII, FLOT2, FMNL2, FNBP1, FOSL2, FOXK1, FOXK2, FOXP2, FRMD4B, FRMD5, FRMD8, FRMPD4, FRRS1L, FRYL, FSD1L, FSIP1, FSTL1, FTCDNL1, FTH1, FTL, FUS, FZD3, GAB1, GABARAPL1, GABRB1, GABRG1, GADD45B, GAK, GALNS, GALNT2, GAPDH, GARRE1, GAS7, GATAD2A, GATAD2B, GATD1, GATD3, GBP1, GCC2, GCNA, GDA, GEM, GEMIN8, GFAP, GFPT2, GGA2, GGA3, GIGYF2, GIPR, GJA1, GLIS3, GLUD1, GNAS, GNB1, GNG7, GOLGA3, GPATCH2, GPATCH2L, GPATCH8, GPC6, GPCPD1, GPI, GPM6A, GPM6B, GPR135, GPR137C, GPRC5B, GPT2, GRAMD1A, GRAMD1C, GRAMD2A, GRAMD2B, GRIA1, GRID1, GRIK5, GRIPAP1, GRK4, GRM5, GSE1, GSK3B, GSN, GTF2IRD1, GTF3C1, GTPBP6, GYG2, GYS1, H3-3B, HAGH, HAVCR2, HBP1, HDAC4, HDAC5, HDAC7, HDLBP, HEMK1, HEPN1, HERPUD1, HES1, HES6, HHAT, HIC2, HIP1, HIPK2, HIPK3, HKDC1, HLA-A, HLA-E, HLTF, HMGN1, HMGN2, HMGXB3, HNF4G, HNRNPA3, HNRNPC, HNRNPF, HNRNPK, HNRNPU, HOOK2, HPCAL1, HPSE2, HS6ST1, HSCB, HSD17B14, HSP90AA1, HSP90AB1, HSP90B1, HSPA12A, HSPA1A, HSPA1B, HSPA2, HSPA4, HSPA5, HSPB1, HSPD1, HSPE1-MOB4, HTR2C, HVCN1, HYDIN, ICA1L, ID2, ID3, ID4, IDNK, IDS, IER5L, IFNGR2, IFT140, IFT20, IFT27, IFT46, IFT56, IFT57, IFT74, IFT88, IGF2BP2, IGSF10, IGSF9B, IKBKB, IL1RAPL1, IL4R, IL7, IMMP1L, IMMP2L, ING5, INO80D, INPP5A, INPP5B, INTU, IQCE, IQCH, IQCN, IQSEC1, IQUB, IRF3, IRS2, ITCH, ITFG1, ITGA2, ITGA3, ITM2B, ITM2C, ITPK1, IWS1, JADE2, JAKMIP2, JDP2, JKAMP, JUN, JUNB, KANK1, KANK2, KANSL1, KANTR, KAT8, KATNIP, KCNB1, KCNIP3, KCNIP4, KCNJ16, KCNJ3, KCNMB4, KCNN2, KCTD8, KDM2A, KDM2B, KDM4B, KDM4C, KDM6B, KHSRP, KIAA0319, KIAA0825, KIAA1217, KIAA1549L, KIAA1671, KIF13A, KIF17, KIF1A, KIF1C, KIF26B, KIF27, KIF4A, KIF6, KIFAP3, KLC1, KLC4, KLHL21, KLHL22, KLHL25, KLHL28, KLHL29, KLHL32, KLKB1, KMT2C, KMT5B, KMT5C, KNDC1, LAMA1, LAMA3, LAPTM4A, LARGE1, LARP1, LARP4, LCA5, LCA5L, LCLAT1, LCOR, LDAH, LDLRAD3, LENG8, LEPR, LETMD1, LHFPL2, LHFPL6, LIFR, LIG1, LIMD1, LINGO1, LIPA, LLGL2, LMBRD1, LMLN, LMNTD1, LMO2, LMO3, LMTK1, LMTK3, LONRF1, LOXL1, LPGAT1, LPIN1, LPP, LRCH4, LRGUK, LRMDA, LRP1, LRP1B, LRP2, LRP2BP, LRP5, LRRC28, LRRC49, LRRC4B, LRRC63, LRRC74B, LRRC9, LRRIQ1, LRSAM1, LSAMP, LSMEM1, LSS, LTN1, LUC7L, LUC7L3, LYRM2, LYRM4, MACF1, MACROD1, MACROD2, MAD1L1, MAEA, MAGI2, MALRD1, MAML1, MAN1A1, MAN1C1, MAN2A1, MAP2, MAP2K2, MAP2K7, MAP3K10, MAP3K14, MAP4, MAP4K5, MAP7, MAP9, MAPK10, MAPK8IP3, MAPKAPK2, MAPKBP1, MAPT, MARK2, MARK4, MAST3, MAST4, MAU2, MAVS, MBNL2, MBOAT7, MBP, MCPH1, MDFIC, MDGA2, MDH1, MDH1B, ME3, MED14, MED16, MED25, MEGF8, MEIS2, METTL15, METTL25, METTL3, MFF, MFSD11, MGAT1, MGRN1, MGST1, MIB1, MICAL3, MICALL2, MIDEAS, MINK1, MKNK2, MLC1, MLF1, MLIP, MLLT10, MLLT6, MMP14, MMP16, MMP24OS, MMS22L, MNS1, MNT, MOB3A, MOB3B, MOBP, MOK, MORC2, MORN1, MORN2, MPDZ, MRAS, MRFAP1, MROH1, MRPL23, MRPL3, MRPS16, MRPS6, MSH3, MSI1, MSI2, MSL2, MSRA, MSRB3, MT-ATP6, MT-ATP8, MT-CO1, MT-CO3, MT-ND1, MT-ND2, MT-ND4, MT-ND4L, MT-ND5, MT1E, MT1G, MT2A, MT3, MTCH1, MTCL2, MTERF1, MTF2, MTHFD1L, MTMR1, MTUS1, MUSK, MVB12B, MXD4, MXI1, MYB, MYCBP2, MYEF2, MYH14, MYH9, MYLK, MYLK3, MYO15B, MYO16, MYO18A, MYO1C, MYO3A, MYO5B, MYO5C, MYO9B, MYOF, N4BP2L1, NAA16, NAA38, NAALADL2, NACC2, NAGLU, NALF1, NAMPT, NAPA, NARF, NAV1, NAV2, NBEA, NBN, NCALD, NCAM1, NCAM2, NCKAP5, NCOA1, NCOA7, NCOR1, NCOR2, NCS1, NDE1, NDUFV3, NEDD4, NEDD4L, NEDD9, NEGR1, NEK10, NEK11, NEK5, NEK6, NELFA, NEXMIF, NFATC1, NFATC3, NFE2L2, NFIA, NFIB, NFIC, NFIX, NIN, NINL, NKTR, NLRP1, NMD3, NME3, NME5, NME9, NMNAT2, NMT1, NNAT, NOL4L, NOP56, NOTCH1, NPAS2, NPHP1, NPHP4, NPIPB5, NPL, NPLOC4, NPRL3, NR1H3, NR4A2, NR4A3, NR6A1, NRBP2, NRG3, NRG4, NRXN1, NRXN3, NSD2, NSUN7, NT5M, NTRK2, NUBPL, NUCB1, NUCKS1, NUCLEOLIN, NUFIP2, NUMA1, NUMBL, NUP54, NUP58, NXN, ODAD2, ODF2, ODF2L, OFD1, OGA, OGG1, OLA1, OPCML, ORAI2, ORC3, ORMDL1, OSBP2, OSBPL1A, OSBPL6, OSGIN2, OTUD7A, OTUD7B, P2RX7, P2RY14, P4HA2, PACRG, PACS1, PACS2, PAK2, PAK5, PALM, PALMD, PAMR1, PANK2, PARD3B, PARG, PC, PCDH9, PCED1A, PCLO, PCM1, PCNT, PCNX2, PCNX4, PCP4, PCSK1N, PCSK6, PCSK7, PDCD4, PDCD6, PDE10A, PDE1A, PDE1C, PDE4B, PDE4DIP, PDE5A, PDE7A, PDE8A, PDGFA, PDIA3, PDK4, PDLIM3, PDLIM5, PDPK1, PDPR, PDS5A, PDXDC1, PDXK, PDZRN3, PEBP1, PENK, PER1, PFKFB2, PFKFB3, PFKFB4, PFKL, PFKP, PGK1, PGM2L1, PGPEP1, PHACTR1, PHEX, PHF2, PHIP, PHLPP1, PHYHD1, PHYHIPL, PI4KA, PI4KB, PIAS4, PIBF1, PIERCE1, PIERCE2, PIGN, PIH1D2, PIK3C2A, PIP4K2A, PIP5K1B, PIP5K1C, PITPNA, PITPNC1, PITPNM2, PJA2, PKD1, PKNOX1, PKNOX2, PKP4, PLA2G4C, PLA2G6, PLA2R1, PLCB4, PLCG2, PLCL1, PLCXD3, PLEC, PLEKHB2, PLEKHG3, PLEKHH1, PLEKHM1, PLOD1, PLOD2, PLOD3, PLXNA4, PLXNB1, PLXNB2, PMM2, PNCK, PNMA2, PNPLA6, PNPLA7, POLE2, POLI, POLN, POLR2F, POLR3H, PON2, POR, POU2AF1, POU3F3, PPARA, PPARD, PPARGC1A, PPCDC, PPFIA2, PPIL2, PPL, PPM1B, PPM1E, PPM1F, PPP1R12B, PPP1R15A, PPP1R42, PPP1R9A, PPP2CB, PPP2R2B, PPP2R2D, PPP6R2, PPP6R3, PPTC7, PRDM15, PRDM16, PRDX1, PRICKLE2, PRIMPOL, PRKAR2A, PRKCZ, PRKD2, PRKG1, PRNP, PROCA1, PROCR, PRPF40B, PRR12, PRR14L, PRRC2B, PRRC2C, PRUNE2, PSAP, PSD2, PSKH1, PSMA3, PSPH, PTCH2, PTDSS2, PTGES3, PTK2, PTOV1, PTP4A1, PTP4A2, PTPA, PTPDC1, PTPN5, PTPRA, PTPRC, PTPRE, PTPRF, PTPRJ, PTPRQ, PTPRS, PTPRZ1, PTRH1, PURA, PURB, PUS7, PXDC1, PXK, QDPR, QRICH2, QTRT2, R3HDM2, RAB11A, RAB11FIP3, RAB12, RAB27A, RAB31, RAB3IP, RAB40C, RABEP2, RABL2B, RABL6, RADIL, RAI1, RALGAPA1, RALY, RAMP1, RANBP3, RANBP3L, RANGAP1, RAPGEF1, RAPH1, RARB, RARG, RASGEF1B, RASSF8, RAVER2, RBAK-RBAKDN, RBKS, RBM10, RBM14-RBM4, RBM25, RBM33, RBM39, RBM4B, RCC1, RCC1L, RCN2, RERE, RERG, RETREG1, REV3L, REXO1, RFTN2, RFX2, RFX3, RFX4, RGL3, RGMA, RGS12, RGS22, RHOB, RIBC2, RIC3, RILPL1, RIMKLB, RINT1, RIPK2, RIPOR3, RNF10, RNF111, RNF175, RNF19A, RNF215, RNF216, RNF220, RNF24, RNF6, RNGTT, RNLS, RNMT, RNPC3, ROBO1, ROBO2, ROPN1L, ROR2, RPA3, RPGRIP1L, RPL10, RPL13, RPL15, RPL18, RPL27A, RPL29, RPL30, RPL35A, RPL37A, RPL41, RPL5, RPLP1, RPP38, RPS19, RPS23, RPS27, RPS27A, RPS4X, RPS6, RPS6KA3, RPS6KA5, RPSA, RPTOR, RRBP1, RRP12, RRP7A, RSPH1, RSPO4, RSRC1, RTN1, RTN4, RUFY1, RUVBL2, RXRA, RYR3, S100A10, S100B, SACS, SAFB2, SAMD1, SAMD4A, SAMHD1, SAMTOR, SAP25, SART1, SAT1, SAT2, SATB2, SAXO2, SBF2, SCD5, SCIN, SCLT1, SCN1A, SCN3A, SCN9A, SCP2, SCPEP1, SCUBE3, SDCBP, SDCCAG8, SDK1, SDK2, SEC62, SEMA3A, SEMA3D, SEMA4D, SENP7, SERPINH1, SERPINI2, SETD3, SETD4, SF1, SF3B2, SFI1, SFMBT2, SFPQ, SFXN5, SGIP1, SGMS2, SGSM1, SH3BGR, SH3GL1, SH3GLB1, SH3PXD2B, SH3RF1, SHANK2, SHANK3, SHC2, SHC3, SHISA6, SIK2, SIPA1L1, SIPA1L3, SKI, SKIC8, SKIL, SLAIN1, SLC12A2, SLC12A7, SLC12A9, SLC13A3, SLC14A1, SLC15A2, SLC16A1, SLC16A9, SLC1A1, SLC1A2, SLC1A3, SLC20A2, SLC22A23, SLC24A2, SLC25A18, SLC25A29, SLC25A3, SLC25A36, SLC25A37, SLC26A11, SLC26A3, SLC27A1, SLC30A10, SLC35E3, SLC36A4, SLC38A10, SLC38A2, SLC39A10, SLC39A11, SLC39A12, SLC39A14, SLC47A2, SLC5A11, SLC6A11, SLC6A9, SLC75A1, SLC7A1, SLC9C2, SLCO1A2, SLF1, SLIT2, SLX4IP, SMAD1, SMAD6, SMARCA2, SMARCA4, SMG1, SMG5, SMG9, SMIM12, SMIM8, SNCAIP, SND1, SNRNP70, SNTB1, SNTB2, SNTG2, SNX14, SNX2, SON, SORBS1, SORBS2, SORCS2, SORT1, SOX12, SOX5, SOX6, SPA17, SPACA6, SPAG1, SPAG17, SPAG6, SPAG8, SPARCL1, SPATA17, SPATA6, SPATA7, SPATS2, SPATS2L, SPECC1, SPEF2, SPHK2, SPICE1, SPIN1, SPIRE1, SPMIP6, SPOCK3, SPP1, SPPL2B, SPSB1, SPTAN1, SQLE, SRCIN1, SREBF1, SREBF2, SRGAP3, SRI, SRP14, SRRM2, SRSF10, SRSF3, SRSF5, SRSF7, SSBP2, SSH1, SSH2, SSPN, ST18, ST3GAL2, STARD3, STARD3NL, STARD9, STAT3, STAU2, STIP1, STK11, STK24, STK32A, STK32C, STK33, STK35, STK38L, STK40, STON1-GTF2A1L, STPG1, STPG2, STRAP, STRBP, STRIP2, STX3, STX8, STXBP4, STXBP5L, SUCLG1, SUCO, SUFU, SUGCT, SUGP2, SULF1, SULF2, SULT1C4, SUMF1, SUMO1, SUPT20H, SVEP1, SVOPL, SYAP1, SYMPK, SYNE2, SYNGAP1, SYNJ2, SYNM, SYNPO2, SYT10, SYT16, SYT17, TAB1, TAF1D, TAF4, TANC1, TANGO2, TAOK2, TAOK3, TARBP1, TARS3, TBC1D16, TBC1D19, TBC1D22A, TBC1D32, TBC1D8, TBCA, TBCD, TBX6, TCAIM, TCEA3, TCEANC2, TCF24, TCF25, TCF3, TCF7L2, TCOF1, TCTN2, TDRD3, TECPR2, TECR, TEKT1, TENM4, TERF1, TERF2IP, TESK2, TF, TFAP2E, TFRC, TGFB1, TGIF1, THBS3, TIAM2, TIPARP, TKT, TLE3, TM9SF2, TM9SF4, TMBIM6, TMC4, TMCC1, TMCO1, TMEM108, TMEM143, TMEM144, TMEM181, TMEM184B, TMEM231, TMEM232, TMEM245, TMEM254, TMEM38A, TMEM63A, TMEM67, TMF1, TMSB10, TMSB4X, TNFRSF10B, TNFRSF1A, TNIK, TNRC18, TNRC6A, TNRC6B, TNRC6C, TNXB, TOB1, TOGARAM1, TOGARAM2, TOM1L2, TOP6BL, TP63, TPCN1, TPCN2, TPM2, TPM4, TPPP3, TPRN, TRA2B, TRAF2, TRAM2, TRAP1, TRAPPC9, TRDMT1, TRDN, TRIL, TRIM5, TRIM56, TRIM65, TRIM8, TRIO, TRIOBP, TRPC1, TRPC6, TRPS1, TRRAP, TSC22D2, TSEN15, TSGA10, TSHZ1, TSHZ2, TSLIG1, TSNARE1, TTBK2, TTC14, TTC17, TTC21B, TTC23L, TTC29, TTC34, TTC6, TTC7A, TTC7B, TTC8, TTLL11, TTLL7, TTYH2, TUBA1A, TUBB2A, TUBB2B, TUBB4B, TUBGCP3, TUFM, TUT4, TXNIP, TXNRD1, U2SURP, UBA1, UBB, UBC, UBE2E2, UBE2J2, UBE2K, UBE2R2, UBE3C, UBE3D, UBE4B, UBTD1, UBTF, UCHL1, UEVLD, UGGT2, UGT8, ULK1, UNC119B, UNC5C, UNC80, UNK, UPF3A, UPP2, UQCRB, UQCRC2, URB1, URGCP, USP13, USP15, USP16, USP2, USP32, USP36, USP43, USP54, UST, UTP23, VAV2, VCAN, VCL, VDAC3, VEGFC, VIM, VOPP1, VPS13B, VPS13C, VPS53, VRK3, VWCE, WARS2, WASHC1, WASHC3, WDFY1, WDFY3, WDR17, WDR19, WDR35, WDR44, WDR45B, WDR49, WDR5, WDR86, WDR93, WHRN, WRN, WSB1, WWOX, WWP1, WWTR1, XPC, XPO6, YAP1, YARS1, YBX3, YIPF4, YPEL5, YWHAZ, YY1, ZBBX, ZBED5, ZBTB1, ZBTB16, ZBTB4, ZBTB41, ZBTB46, ZBTB7A, ZC2HC1A, ZC3H18, ZCCHC2, ZDHHC1, ZDHHC14, ZDHHC15, ZDHHC17, ZDHHC21, ZER1, ZFAND3, ZFAND5, ZFAT, ZFHX2, ZFP36L1, ZFP90, ZFYVE16, ZHX2, ZMAT1, ZMIZ1, ZNF106, ZNF117, ZNF19, ZNF207, ZNF214, ZNF236, ZNF273, ZNF280D, ZNF302, ZNF318, ZNF326, ZNF334, ZNF346, ZNF397, ZNF398, ZNF423, ZNF444, ZNF473, ZNF512B, ZNF518A, ZNF521, ZNF536, ZNF586, ZNF592, ZNF611, ZNF680, ZNF69, ZNF706, ZNF717, ZNF718, ZNF771, ZNF787, ZNF808, ZNF91, ZNRF1, ZNRF3, ZRANB1, ZRANB2, ZRANB3, ZSWIM4, ZSWIM6, ZXDC
Column: DataSheet2.XLSX-39-PPIP5K2
Caption: Click here for additional data file

Paper: PMC8554124 (part 9 of 20)
